Gene lists read by software from the paper's tables and supplementary files (Rummagene). Names were converted to human gene symbols, whatever the organism studied; row order is not kept.

Genes (855): AAK1, AASS, ABCF1, ABHD14B, ABRACL, ACAA1, ACP1, ACSBG1, ACSL1, ACSS1, ACTMAP, ACTN4, ACTR3B, ADAM19, ADAM22, ADAMTS7, ADGRE5, ADI1, ADPRS, ADSS2, AFAP1, AGA, AGT, AKAP8, AKAP8L, AKR1A1, AKR7A2, ALDH16A1, ALDH1B1, ALDH2, ALDH3A2, ALDH5A1, ALG1, AMER2, ANGEL1, ANK2, ANKMY2, ANLN, ANO8, ANTXR1, ANXA1, AP1G1, AP2S1, AP5Z1, APBB1, APEH, APIP, ARFGAP2, ARFGEF1, ARHGAP1, ARHGEF1, ARHGEF2, ARHGEF7, ARID1A, ARL1, ARPC1A, ARPC1B, ARRB1, ASAP1, ASMTL, ASNS, ATAT1, ATG4C, ATG9A, ATL1, ATP13A1, ATP1B3, ATPAF1, B3GALT6, B4GAT1, BARD1, BCAP29, BLMH, BMP2K, BMPR1A, BMS1, BOP1, BRAF, BRCA1, BRD2, BUB3, C1QTNF3, CACNG7, CAD, CALD1, CAND1, CAP2, CAPG, CARD9, CARM1, CASP2, CBS, CCDC80, CCDC86, CD82, CDC123, CDC16, CDC42EP3, CDH2, CDH5, CDH6, CDK16, CDK19, CEBPZ, CEMIP2, CEP131, CETP, CGNL1, CHKB, CHRAC1, CHRDL1, CHST3, CHSY3, CHTF18, CIAO1, CIRBP, CIZ1, CKAP2, CKM, CLIP1, CLPTM1, CMBL, CMC1, CNOT1, CNPY4, CNR1, CNTNAP1, COA1, COA3, COASY, COIL, COL20A1, COPB1, COPS2, COQ3, CPNE4, CPNE8, CPOX, CPT1A, CPT2, CRTAP, CSRP2, CST3, CSTF2T, CTIF, CTNNAL1, CTSC, CUL5, CYC1, DACT3, DALRD3, DBNL, DCAF10, DCAF11, DCLK2, DCP1A, DCTPP1, DDB2, DDX1, DDX10, DDX23, DDX47, DDX52, DDX54, DECR1, DENND2B, DERPC, DHPS, DHRS1, DHRS11, DHRS13, DHRS7B, DHX16, DHX34, DIAPH2, DIMT1, DKK3, DNAJC13, DNAJC2, DNAJC6, DNLZ, DOCK4, DOCK6, DOCK9, DPCD, DPF2, DPF3, DPP3, DPP9, DPYSL3, DRAP1, DSCC1, DST, DTL, DUS3L, DUSP12, DUSP3, ECE1, ECHDC1, ECI2, EEA1, EFNB1, EHD2, EIF5, ELMO2, ELP4, EMC4, EMILIN2, EMILIN3, EML4, ENDOD1, EPHA7, EPHB3, EPM2AIP1, EPN1, EPN2, ERAP1, ERC1, ERI1, ESCO1, ESF1, EWSR1, EXOSC2, EXOSC5, EXOSC9, FAM120A, FAM120C, FAM131B, FANCI, FBLIM1, FBN1, FBXO21, FBXO22, FBXO3, FBXO6, FBXO7, FBXW11, FCGRT, FEN1, FER, FGFBP3, FHL3, FIG4, FKBP11, FKBP8, FLCN, FN3K, FNDC3A, FOXK2, FOXM1, FOXRED2, FREM2, FRMD8, FYN, FZD3, GALNT7, GAMT, GARS1, GATAD2A, GBA1, GCA, GCFC2, GFAP, GFER, GFUS, GGCX, GGH, GHDC, GLDC, GLIPR1, GLOD4, GLYR1, GMPR, GNB1L, GNL1, GNL2, GNPAT, GOLGA1, GOSR2, GPAA1, GPAM, GPATCH8, GPC2, GPC6, GPD2, GPHN, GPRC5C, GRK6, GRWD1, GSS, GSTM2, GSTZ1, GTSE1, GYS1, H3-3A, H3C1, H3C15, HACL1, HACL2, HAUS8, HBS1L, HCFC1, HDAC1, HDAC7, HDAC8, HDHD5, HEATR6, HEG1, HGH1, HIKESHI, HINT2, HINT3, HIP1, HIRIP3, HMGA2, HMGCL, HMGCS1, HMGN5, HMGXB4, HMMR, HNRNPF, HOMER1, HPF1, HSD17B7, HSD17B8, HSPA14, HSPA4, HSPA4L, HSPG2, HSPH1, ID1, IFI16, ILK, INF2, ING5, INO80B, INTS2, IPO13, IPO4, IPO7, IQGAP2, IQSEC1, IRF9, ITGA7, ITGB3, ITPA, ITPR1, IVD, KANK2, KCTD3, KDM2A, KDM4B, KDR, KHDRBS1, KHDRBS3, KIAA1191, KIAA2013, KIF15, KIF18B, KIF20A, KLC2, KLC4, KLHL7, KMT2A, L2HGDH, L3HYPDH, LAMB2, LAMTOR5, LANCL2, LARS1, LDB2, LENG1, LENG8, LGALSL, LGMN, LIG1, LIX1L, LNX2, LPCAT4, LPIN1, LPIN2, LRATD2, LRIG1, LRP1, LRPPRC, LRRC8A, LRWD1, LSAMP, LSM14B, LUC7L2, LZTR1, LZTS1, MAD2L2, MAF1, MAGI1, MAK16, MAP2K2, MAP2K3, MAP2K6, MAP2K7, MAP3K11, MAP4, MARK2, MARS1, MCAM, MCC, MCCC2, MEA1, MECP2, MED25, METTL13, METTL16, METTL3, MICB, MID1IP1, MIGA2, MINPP1, MIPEP, MITD1, MMAB, MORC3, MOSPD3, MPC1, MPI, MPLKIP, MPRIP, MRM1, MRPL3, MRPL43, MRPS31, MSH6, MSI1, MSMO1, MSMP, MSTO1, MT3, MTCL2, MTG1, MTHFD2L, MTMR2, MTSS2, MTTP, MVB12B, MYBBP1A, MYO18A, MYO19, MYO1C, MYO5A, NAA40, NABP2, NAGK, NAMPT, NANS, NAV1, NBEAL2, NCAM1, NCAPH, NCK2, NCOA1, NCOA6, NCOR1, NDUFAF7, NDUFS5, NEDD4, NEK9, NELFA, NES, NEU4, NFATC1, NFATC2IP, NGFR, NHSL1, NIBAN2, NID1, NIN, NIT1, NME7, NMNAT1, NOC2L, NOL10, NOP16, NOP53, NOPCHAP1, NOS1AP, NOTCH1, NPAT, NPTX1, NQO1, NSUN2, NT5C, NT5C3B, NT5DC1, NT5DC3, NT5E, NUP133, OAS3, OGA, OIP5, ORC3, OSBPL3, OSBPL8, OSTF1, OXCT1, PACSIN3, PALM2AKAP2, PAN3, PAPOLG, PARP16, PARS2, PARVA, PBDC1, PBK, PCDHB16, PCDHB4, PCF11, PCGF2, PDE12, PDGFA, PDGFRA, PDLIM1, PDLIM4, PDLIM5, PDLIM7, PEAK1, PEDS1, PEPD, PEX14, PGD, PGLS, PHC1, PHF13, PIGK, PIK3C2A, PIK3C3, PIKFYVE, PIP4K2C, PITHD1, PKN1, PLA2G12A, PLAT, PLCG1, PLEKHG3, PLEKHG5, PLEKHH2, PLXNA1, PLXNB2, PM20D2, PML, PMPCB, PNP, PNPO, PNPT1, POGLUT1, POLA1, POLG, POLG2, POLR2A, POLR2F, POLR2H, POP4, PPFIA1, PPIL4, PPM1F, PPP2R5D, PPP3CA, PRADC1, PRAG1, PRC1, PRDM10, PRDX4, PREP, PRMT3, PRORP, PRP4K, PRPF38B, PRPF39, PRPF8, PSMA2, PSMB1, PSME3IP1, PSPC1, PTGES3, PTPN2, PTPRS, PUM3, PURA, PVR, PXDN, PYCR3, QDPR, QPRT, QRSL1, RAB11B, RAB1B, RAB2A, RAB4B, RABGAP1, RABL6, RANBP2, RANBP3, RANGAP1, RAPGEF5, RAVER2, RB1, RBBP8, RBM27, RBM5, RCL1, RCOR2, RELL1, RETSAT, RFC2, RFK, RFX7, RGL2, RIC8A, RIGI, RIPK1, RNF126, RNF213, RNF214, RNH1, RNMT, RPL26, RPLP1, RPUSD4, RRP36, RRP9, RTN1, RTN3, RTN4, RWDD2B, S100A16, SAE1, SAFB2, SARM1, SARS2, SBF2, SCAF4, SCAMP2, SCAP, SCARB1, SCYL1, SDC3, SDF4, SDHD, SEC23A, SEC23B, SEC31A, SELENBP1, SELENOF, SEPTIN5, SEPTIN8, SERINC1, SFXN5, SGF29, SGO1, SH3BGRL, SH3BP4, SH3GLB2, SH3KBP1, SHC3, SHKBP1, SHMT1, SHROOM2, SIAE, SIPA1, SIRT1, SKIC3, SLC16A1, SLC1A3, SLC1A5, SLC20A1, SLC25A10, SLC25A35, SLC26A6, SLC29A1, SLC35D1, SLC36A1, SLC36A4, SLC38A1, SLC38A12, SLC39A7, SLC44A2, SLC46A1, SLC4A2, SLC71A1, SLC75A1, SLC7A5, SLITRK3, SMARCA4, SMARCD3, SMC5, SMG9, SMIM19, SMPD2, SMS, SNRNP70, SNRPB, SNRPD1, SNX17, SORD, SP6, SPC25, SPEN, SPG21, SPG7, SPIN1, SPIRE1, SPTLC1, SRC, SREK1, SRR, SRSF11, SSBP2, ST3GAL5, STAP2, STAT1, STK25, STON2, STRN3, STX8, SUGP2, SUMF2, SYF2, SYNM, SYT11, TACC3, TAF12, TAF15, TANC1, TANGO2, TARBP1, TATDN1, TBC1D15, TBC1D5, TBC1D9B, TBCD, TBP, TBPL1, TCF25, TCF3, TFG, TGFB1I1, THOC1, THSD7A, THYN1, TIAM2, TIMM44, TIMMDC1, TIPIN, TK1, TKFC, TLCD1, TMCC3, TMED7, TMEM132B, TMEM256, TMEM62, TMF1, TMPO, TMT1A, TMT1B, TNFAIP3, TOMM34, TOP3B, TP53BP1, TP53I11, TP53I3, TPMT, TRIM2, TRIM22, TRIM4, TRIM62, TRIM65, TRIO, TRMT1, TRMT11, TRNAU1AP, TRPS1, TSN, TSNAX, TSPAN31, TTF2, TTLL12, TTYH1, TUBE1, TUBGCP3, TUBGCP6, TXNIP, TYK2, U2AF2, UAP1, UBA7, UBASH3B, UBE2M, UBQLN2, UBR7, UBXN2B, UCK1, UCKL1, UGDH, UGGT2, UPP1, UQCR11, URI1, USF2, USP1, USP13, USP20, USP40, USP8, UTP3, UTP4, VAC14, VAMP3, VANGL2, VARS1, VARS2, VCAN, VCL, VCPIP1, VHL, VIRMA, VPS26C, VPS36, VPS41, VPS52, VWA8, WDFY2, WDHD1, WDR43, WDR45, WDR46, WDR73, WDR74, WWTR1, XPA, XPO7, YARS1, YKT6, YRDC, ZC3H15, ZCCHC3, ZDHHC5, ZFR, ZGPAT, ZMYM3, ZNF324, ZNF362, ZNF428, ZNF618, ZNRD2, ZNRF2, ZYX
Column: NIHMS2206904-supplement-3.xlsx-sgCARM1_vs_sgSCR_Proteomics-Genes

Genes (1072): AAK1, AASDHPPT, ABCC1, ABCC4, ABCF1, ABI1, ABI2, ABL2, ABLIM1, ACACA, ACAP2, ACD, ACIN1, ACLY, ACTG1, ADAM17, ADAR, ADCY2, ADD1, ADD3, ADGRG1, ADNP, ADRM1, AFAP1, AFAP1L1, AFDN, AFF1, AFF4, AGFG1, AHCTF1, AHDC1, AHNAK, AKAP10, AKAP11, AKAP12, AKAP13, AKNA, AKT1, AKT1S1, AMBRA1, AMOTL1, ANAPC1, ANK2, ANKHD1, ANKRD11, ANKRD12, ANKRD26, ANKS1A, ANLN, ANP32A, APBA2, APC, APEH, APIP, APPL1, ARFGAP1, ARFGEF2, ARFGEF3, ARFIP1, ARHGAP1, ARHGAP12, ARHGAP17, ARHGAP21, ARHGAP31, ARHGAP39, ARHGEF10, ARHGEF11, ARHGEF12, ARHGEF17, ARHGEF2, ARHGEF40, ARHGEF7, ARID1A, ARID1B, ARID4A, ARID5A, ARL6IP4, ARL6IP6, ARMC10, ARPC1B, ASAP2, ASF1B, ASPH, ATAD2, ATAD2B, ATAD5, ATAT1, ATF2, ATF7IP, ATG9A, ATL1, ATN1, ATP2B1, ATRX, ATXN2, ATXN2L, BABAM1, BAG3, BAG4, BAG6, BAZ1B, BCKDK, BCL11A, BCL7C, BCL9, BCLAF1, BCORL1, BIN1, BOD1L1, BRAP, BRAT1, BRD1, BRD4, BRIP1, BRSK2, BTBD1, BTBD10, BTF3, BUB1, BUB1B, BUD13, C1orf35, C2CD2L, CABLES2, CAMK2D, CAMSAP1, CAP1, CARHSP1, CARMIL1, CASC3, CASP8AP2, CBL, CBLB, CBX3, CBX8, CCDC82, CCDC85C, CCDC86, CCDC88A, CCDC88C, CCDC9, CCNE2, CCNL1, CCP110, CD2AP, CD2BP2, CDC42BPB, CDC42EP1, CDC42EP4, CDCA5, CDK12, CDK13, CENPC, CENPF, CENPU, CEP131, CEP170, CEP43, CEP57, CEP95, CERT1, CFL1, CGNL1, CHAMP1, CHCHD3, CHD2, CHD3, CHD4, CHD7, CHD8, CHEK1, CHERP, CIC, CIZ1, CKAP5, CLASP1, CLASP2, CLASRP, CLCC1, CLINT1, CLIP1, CLIP2, CLK1, CLK4, CLN3, CLSPN, CNNM3, CNOT12, CNOT2, COBLL1, COG1, COIL, CPEB2, CPSF7, CRACD, CREBBP, CRMP1, CRTC2, CRTC3, CSNK1A1, CSNK1D, CTDSPL2, CTNNA1, CTNNB1, CTNND1, CTNND2, CTPS1, CTTN, CTTNBP2NL, CUL4A, CUL4B, CWC22, CWC25, CYBC1, DAP, DAXX, DBN1, DBNL, DCLK1, DCP1A, DCP2, DDX10, DDX20, DDX21, DDX23, DDX55, DEK, DERPC, DHCR7, DHX57, DHX8, DIDO1, DIP2B, DIP2C, DKC1, DLGAP5, DMWD, DNLZ, DNM1L, DNMT1, DNTTIP2, DOCK1, DOCK10, DOCK4, DOCK6, DOCK7, DOT1L, DPYSL3, DPYSL5, DSN1, DST, DTL, DVL1, DYNC1I2, DYNC1LI1, DYNC1LI2, EDC3, EDC4, EEF2, EEPD1, EGFR, EGLN1, EHBP1, EHMT2, EI24, EIF2B5, EIF2S2, EIF3A, EIF3G, EIF4A3, EIF4B, EIF4EBP1, EIF4ENIF1, EIF4G1, EIF4G3, EIF5B, ELF1, ELL, ELOA, EML1, EML4, ENTR1, EP300, EP400, EPB41L2, EPHA2, EPHB4, EPN2, ERBIN, ERC1, ERCC5, ESF1, ESYT2, ETS1, F2R, FAM120A, FAM53C, FAM76B, FANCD2, FARP1, FASN, FAT3, FCHO2, FGD1, FILIP1L, FIP1L1, FLNA, FLOT1, FLRT3, FLYWCH2, FMNL2, FNBP1, FNBP1L, FNIP1, FOXK1, FRMD6, FRS2, FTSJ1, FTSJ3, FUNDC2, GAB1, GAB2, GAPVD1, GARRE1, GAS2L1, GATAD2B, GGT7, GIGYF1, GIGYF2, GKAP1, GLCCI1, GON4L, GPATCH2L, GPBP1L1, GPHN, GPKOW, GPS1, GRAMD1A, GRAMD1B, GRB10, GSK3B, GTF2I, GTF3C1, GTF3C2, GTPBP1, GTSE1, H1-3, H1-4, H1-5, H3-3A, H3-7, HCFC1, HDAC4, HDGF, HDGFL2, HDLBP, HECTD1, HEPACAM, HES1, HEXIM2, HIPK2, HIRIP3, HIVEP1, HIVEP2, HLA-A, HLA-B, HMGA1, HMGA2, HMGB2, HMGXB4, HNRNPA2B1, HNRNPH1, HNRNPL, HNRNPU, HNRNPUL1, HOXB6, HSD17B4, HSP90AA1, HSP90AB1, HSPB1, HTT, HUWE1, ICE2, IFI16, IL1RAP, ILF3, ILRUN, INCENP, INTS10, INTS12, IQSEC1, IRF2BP1, IRF2BP2, IRF2BPL, IRS2, ITPKB, ITPRID2, ITSN1, ITSN2, IVNS1ABP, IWS1, JUN, KANK1, KANK2, KANSL1, KAT6A, KBTBD7, KCMF1, KDM1A, KDM1B, KDM2A, KDM4A, KDM5A, KDM5C, KDM6A, KDR, KHDRBS1, KHSRP, KIAA1143, KIAA1191, KIAA1614, KIAA1671, KIDINS220, KIF15, KIF20A, KIF26B, KIF2A, KIF2C, KIF4A, KLC2, KLC4, KLF3, KLHDC4, KMT2D, KPNA6, KRI1, LAMTOR1, LARP1, LARP1B, LARP4, LARP4B, LARP7, LASP1, LBR, LENG8, LEO1, LIG3, LIMA1, LIMCH1, LIMK1, LIN54, LMF2, LMNA, LMNB1, LMNB2, LMO7, LRCH3, LRIG1, LRP1, LRRFIP1, LRWD1, LSM14A, LSM14B, LUC7L2, LUZP1, LYN, MACF1, MACO1, MAML1, MAMLD1, MAP1A, MAP1B, MAP1S, MAP2, MAP3K1, MAP3K20, MAP4, MAP4K4, MAP7D1, MAP7D3, MAP9, MAPK1, MAPK1IP1L, MAPK3, MAPT, MARCKS, MARCKSL1, MAST2, MAST3, MASTL, MATR3, MAVS, MCF2L, MCM2, MCM3, MCM3AP, MDC1, MECP2, MED1, MED19, MED24, MEF2A, MEF2C, MEF2D, MEPCE, MEX3C, MFAP1, MGA, MGRN1, MICALL1, MICALL2, MIDEAS, MIER2, MIER3, MINK1, MIS18BP1, MKI67, MLLT1, MON1A, MPDZ, MPHOSPH10, MPLKIP, MRTFB, MSL1, MSN, MTCL1, MTCL2, MTMR3, MVB12A, MVB12B, MYBBP1A, MYEF2, MYL12B, MYO1E, MYO6, MYO9B, NAB2, NACAD, NAP1L4, NASP, NAV1, NAV2, NCAPG, NCAPH, NCK1, NCKAP5L, NCOA1, NCOA2, NCOA7, NCOR1, NCOR2, NDE1, NDEL1, NDRG1, NDRG3, NECTIN1, NEDD1, NEK1, NEK6, NEK9, NELFE, NES, NF1, NFATC4, NFIA, NFIB, NFIX, NHSL1, NIBAN2, NIPBL, NKTR, NOL8, NONO, NOP2, NOP56, NOP58, NOS1AP, NOS2, NPAS3, NPAT, NPM1, NSD2, NSUN2, NUCKS1, NUCLEOLIN, NUFIP2, NUMA1, NUP107, NUP133, NUP153, NUP188, NUP210, NUP214, NUP35, NUP98, OCIAD2, OSBPL11, OSBPL3, OSBPL8, PABIR1, PABPC1, PACS1, PACS2, PAK4, PALM2AKAP2, PALM3, PANK2, PAPOLA, PARD3, PARD3B, PARN, PATL1, PAXBP1, PAXIP1, PAXX, PBK, PBRM1, PCBP1, PCBP2, PCF11, PCIF1, PCM1, PCYT1B, PDAP1, PDCD5, PDE1C, PDE3B, PDHA1, PDLIM5, PDS5B, PDXDC1, PEAK1, PGM2L1, PHACTR2, PHC2, PHF14, PHF2, PHF3, PHF8, PHIP, PHLDB1, PHLPP1, PI4K2A, PI4KB, PIAS1, PIKFYVE, PJA2, PLEC, PLEKHA2, PLEKHA4, PLEKHF2, PLEKHG2, PLEKHG3, PLEKHG5, PML, PMS2, PNN, POGZ, POLA1, POLA2, POLD2, POLR1F, POLR2A, POM121C, POP1, POU3F2, PPFIA1, PPFIBP1, PPHLN1, PPIG, PPP1R18, PPP1R3G, PPP1R9A, PPP2R5E, PPP4R3A, PRAG1, PRCC, PRDM2, PRIMPOL, PRKAA1, PRKAR2A, PRKCA, PRKCE, PRKCQ, PRKD1, PRKD2, PRKD3, PRP4K, PRPF31, PRPF38B, PRPF40B, PRPF6, PRPSAP1, PRR12, PRR36, PRRC2A, PRRC2B, PRRC2C, PSD3, PSIP1, PSMA3, PSMD2, PTPN11, PTPN12, PTPN13, PTPN14, PTPN23, PTPN9, PXN, R3HDM1, R3HDM2, RAB12, RAB23, RABL6, RAD51AP1, RAI1, RALGAPA2, RANBP10, RANBP2, RANBP3, RAPGEF2, RAPH1, RASA3, RASAL2, RAVER1, RB1, RB1CC1, RBBP5, RBM12B, RBM14, RBM15, RBM15B, RBM25, RBM26, RBM33, RBM34, RBM39, RBM5, RBMX, RCC2, REEP4, RELL1, REPS1, RERE, REXO4, RFX1, RFX3, RFX7, RGS12, RICTOR, RIF1, RIOK1, RLF, RNF113A, RNF214, RNMT, RNPS1, ROCK1, ROCK2, RPGR, RPH3A, RPRD2, RPS6, RPTOR, RRAGC, RRBP1, RREB1, RRM2, RRP15, RRP1B, RSF1, RSL1D1, RTF1, RTKN, RTN4, RUBCN, RUFY2, RYBP, SACS, SAFB, SAMD14, SAMD4A, SAMD4B, SAP130, SART3, SATB2, SCAF1, SCAF11, SCAF4, SCARF2, SCRIB, SDC2, SEC16A, SEC61B, SEC62, SEMA6A, SENP3, SENP7, SEPTIN11, SEPTIN7, SEPTIN9, SERBP1, SETD2, SETDB1, SETX, SF3B1, SF3B2, SFSWAP, SGO1, SH3BP4, SH3BP5L, SH3KBP1, SHC3, SHROOM2, SHROOM3, SIK3, SIN3A, SIPA1L1, SIPA1L2, SIPA1L3, SIRT1, SIRT2, SKA3, SLAIN2, SLBP, SLC12A2, SLC1A3, SLC1A4, SLC20A1, SLC23A2, SLC2A13, SLC35G2, SLC44A2, SLC4A4, SLC4A7, SLC8A1, SLC9A1, SLK, SLTM, SLX4, SMARCA1, SMARCA4, SMARCAD1, SMARCC1, SMARCC2, SMC4, SMC5, SMG1, SMG9, SMN1, SNAP23, SNAPC4, SNIP1, SNTB1, SNW1, SNX30, SON, SORBS3, SOWAHC, SOX1, SOX13, SOX5, SOX8, SOX9, SP110, SP4, SP8, SPAST, SPATA33, SPATS2L, SPECC1, SPEN, SPG21, SPICE1, SPINDOC, SPIRE1, SPNS1, SPTBN1, SQSTM1, SRFBP1, SRGAP2, SRP72, SRPK2, SRRM1, SRRM2, SRRT, SRSF12, SRSF2, SRSF4, SSH3, ST13, STAG1, STAG2, STAU2, STIM1, STIM2, STK17A, STMN1, STRN4, STUB1, SUPT6H, SVIL, SYMPK, SYNM, SYNPO, TACC2, TACC3, TAF4, TAF6, TAF6L, TALDO1, TANC1, TANC2, TAOK1, TASOR2, TATDN2, TBC1D10B, TBC1D22B, TBC1D4, TBC1D5, TBC1D9B, TCF3, TCF4, TCF7L2, TCOF1, TCP1, TERF2IP, TEX2, TFIP11, TFPT, TGFB1I1, TGFBRAP1, TGOLN2, THOC2, THRAP3, TICRR, TJP1, TLE3, TLE4, TLK1, TLK2, TMEM131, TMEM132B, TMEM214, TMEM230, TMEM255A, TMEM41B, TMEM43, TMEM51, TMEM94, TMF1, TMPO, TMX2, TNFAIP3, TNIK, TNRC18, TNRC6B, TOB2, TOMM70, TOP2A, TOP2B, TOPORS, TP53BP1, TP53BP2, TPI1, TPR, TPX2, TRA2A, TRAF2, TRIM25, TRIM28, TRIM3, TRIO, TRIP12, TRMT1, TRPS1, TSC2, TSC22D4, TSHZ3, TTC7B, TUT4, TXLNA, TXLNG, U2SURP, UBAP2L, UBE4B, UBR4, UBR5, UFL1, ULK1, UNC5B, UNK, UNKL, UPF1, USP10, USP11, USP14, USP34, USP39, USP42, USP6NL, UTP3, UTRN, VAPB, VDAC1, VIM, VIRMA, VPS33A, VPS50, WAC, WASHC2A, WBP4, WDCP, WDHD1, WDR24, WDR43, WDR44, WDR62, WEE1, WFS1, WIPF1, WIZ, WNK1, WWTR1, XPC, XRCC1, YAP1, YBX1, YEATS2, YJU2, YTHDC1, YTHDC2, ZC2HC1A, ZC3H11A, ZC3H13, ZC3H18, ZC3H4, ZC3HAV1, ZC3HC1, ZCCHC8, ZDHHC20, ZDHHC5, ZEB2, ZFP3, ZFP91, ZKSCAN1, ZMYM2, ZMYM3, ZMYM4, ZMYND8, ZNF106, ZNF148, ZNF207, ZNF219, ZNF276, ZNF318, ZNF326, ZNF358, ZNF462, ZNF532, ZNF541, ZNF574, ZNF608, ZNF609, ZNF618, ZNF638, ZNF644, ZNF687, ZRANB2, ZSCAN29, ZYX, ZZEF1
Column: NIHMS2206904-supplement-4.xlsx-Phospho-proteomic_results-Genes

Genes (13): AKT1, BDKRB2, CDK1, CHEK1, EGF, ICMT, IGF1, KITLG, MAPK1, NGF, PPP1CA, PTPN1, XDH
Column: NIHMS2206904-supplement-4.xlsx-IPA_Upstream_Regulators-Upstream_Regulator

Genes (107): ADAR, ADNP, AIMP2, ARHGAP33, ATF7IP, AUTS2, BCL9, BCL9L, BICRA, BPTF, CECR2, CHD7, CNOT4, CTBP2, DDX5, DDX51, DERPC, DIDO1, DMRTA2, DROSHA, DTX2, EIF4G3, ELAVL1, EPOP, EWSR1, FOXK1, GIGYF2, GLI2, GPS2, HCFC1, HCN3, HNRNPA2B1, HNRNPA3, KHSRP, KIDINS220, KMT2C, KMT2D, LARP4B, MAP2K4, MCRIP2, MGA, MIA3, MIDEAS, MPLKIP, NCOA1, NCOA2, NCOA3, NCOA6, NFIA, NFIB, NFIX, NUP107, PABPC1, PATL1, PCF11, PDLIM7, PEX6, PHF3, POLR1G, PPME1, PRR3, PRRC2A, PRRC2C, PUM1, PUM2, RAD54L2, RBM27, RBM3, RBM33, RBM42, RC3H1, RC3H2, RCOR2, RCOR3, RFX5, RPIA, RRN3, SAMD4B, SEC16A, SEC24C, SF3B2, SIPA1, SLAIN1, SMARCD1, SMG7, SON, SRCAP, SRRM2, STAU2, TAF4, TAF9, TET2, TFG, THRAP3, TLE1, TNIP1, TOX4, TRIM24, TRIM33, UBAP2L, WDR33, WDR36, WIPF1, XRN2, YBX3, ZMIZ2, ZNF638
Column: NIHMS2206904-supplement-5.xlsx-CARM1_substrates-Genes

Paper: PMC13625064 (part 2 of 2)
